Gene lists read by software from the paper's tables and supplementary files (Rummagene). Names were converted to human gene symbols, whatever the organism studied; row order is not kept.

Genes (10): ATP2A2, CALM2, LYN, MAPK14, MAPK6, PIK3C2A, PRKCA, RUNX1, SOS1, SZRD1
Column: biomolecules-13-01517.nxml--Gene_Symbol
Caption: of sevenless homolog 1 (Drosophila), a guanine nucleotide exchange factor for RAS proteins ([47]; **Table 5**)  Prediction of miR-128 target mRNAs by different algorithmsSZRD1RUNX1SOS1CALM1 (Frag1)CALM1 (Frag2)CALM2LYNPRKCAATP2A2PIK3C2AMAPK6MAPK14

Paper: PMC10605364
